Paper: PMC8387554
Gene lists read by software from the paper's tables and supplementary files (Rummagene). Names were converted to human gene symbols, whatever the organism studied; row order is not kept.

Column: 11_2021_Article_1497.nxml--Case_No
Caption: Ten patient samples and ten healthy samples were included in the study (Table **1**)  Clinical characteristics of COVID-19 patientsC1C2C3C4C5C6C7C8C9C10
Genes (8): C12orf57, C2, C3, C4A, C5, C6, C7, C9
